Paper: PMC12022286
Gene lists read by software from the paper's tables and supplementary files (Rummagene). Names were converted to human gene symbols, whatever the organism studied; row order is not kept.

Column: 41598_2025_99133_MOESM1_ESM.xlsx-Efferocytosis-related_genes-Efferocytosis-related_genes
Genes (137): ITGB2 PROS1 ATG16L2 ATG13 ATG7 LILRB1 ADORA2A TIMD4 IL1A PRKCE TYRO3 PIK3R4 CASP3 THBS1 RILP MERTK PIK3C3 PLEKHM1 IL18R1 TLR2 HMGB1 CX3CR1 HAVCR1 RAB7A S100A4 BECN1 RPS6KB2 ARPC4 TLR4 IL18 ITGB5 WASF3 S100B STAB1 BAIAP3 ATG5 ARPC1A ELMO1 ATG14 ATG12 THBS3 UVRAG THBS4 ATG101 RAB5B ICAM3 STAB2 SIRPA EEA1 ELMO2 ITGB8 HLA-A CD36 CD300LB ITGB1 S1PR1 STING1 ZBP1 ADORA2B WHAMM AXL HLA-C SPHK1 GULP1 PECAM1 AGER CD24 AIM2 WASL P2RY6 CD14 ATG3 NT5E THBS2 MFGE8 CD47 IL33 S1PR4 ATG16L1 HLA-B RAB5C LAMP1 LRP1 ENTPD1 CX3CL1 MON1B SPHK2 PTPN11 ABCA1 ITGAV GAS6 WASF1 PANX1 CD300LF VAMP7 P2RX3 RAB5A ARPC1B ICAM1 IL36G S100A9 RUBCN WASF2 IL1R1 MON1A HLA-F S1PR2 TLR9 DOCK1 STX7 OSBPL1A HAVCR2 CD300A P2RY1 TREM2 ARPC5 P2RY2 SIGLEC10 IL1B ARPC3 NR1H2 CCN1 ELMO3 TRIO S1PR3 SYK NR1H3 CGAS RAB7B PTPN6 ARPC2 P2RX1 S1PR5 ITGB3 PPARG LAMP2 WAS

Column: 41598_2025_99133_MOESM1_ESM.xlsx-All_markers_in_each_cell-All_markers_in_each_cell
Genes (1079): HSPA1B STX11 ITGA6 PHLDA1 FKBP1A HTRA3 ADAM15 TRIB1 CD27 OLFML3 MICOS10 SLC2A3 CBR1 BATF COX8A ABCA8 TAGLN CPE PPP2R5C JMJD1C SELENOS PTPRM CCL3 SMIM22 ATF3 CD37 CTTN KYNU ID2 COX5A ADAMTS9 S100A14 TNFRSF1A NAPRT CLIC4 CCL4 TMEM176B CD74 YPEL2 CLEC5A HERPUD1 MSMB TSPAN8 PLXND1 CD59 FCGR2A SELENOM CLEC14A TSPO FYN CFAP20 CD6 SPRY1 CNKSR3 RPS27L SFRP4 RNF130 NAA38 MMP2 IFI30 RABAC1 IGFBP2 AGPAT2 WSB1 ANXA3 MXD1 NDUFA1 CAV2 TALDO1 IER2 PRCP MCEMP1 VWA1 TPI1 NCF2 VCAN PDCD4 UGCG KLRB1 DCN EZR DSTN ANXA1 PALLD CA2 NQO1 SERPINB2 BLVRB COL3A1 COMTD1 COX6B1 NPC2 CYBRD1 PPP1R16A HEG1 EGFL7 VEGFA COL4A2 C11orf96 SGK1 IGFBP5 ERLEC1 TPPP3 RHOC TNFAIP3 ITM2A VSIG2 CTSF COL5A1 ATP6V1F PRDX4 ATP5MK KDELR1 PTGS2 SDC1 CTSK SFN C1QC TRIM25 S100A10 PLSCR1 RAB34 PODN SPARCL1 PPIC RHOB PIM2 MYH9 LCK TACSTD2 PLD3 LGMN KLF4 LITAF P4HB LY86 DYNLT1 CD3G TNFSF13B SELENOP POSTN CTSB PLPP1 SPON2 GMDS TESC POU2AF1 SDC4 TSPAN4 CCL20 PERP SDCBP2 LMCD1 MT1E BTG2 MGLL FCGRT TFF2 ARHGDIB CST7 MAFB ANKRD28 ALDH1A1 TRAM1 MS4A4A IFI27 POMP LPAR6 COX7B SMS HMOX1 MATN2 BTNL9 NEDD9 TSC22D1 SLC25A37 AIF1 MTUS1 IRF1 S100A11 NOSTRIN TUBA1C S100A13 SRGN PLPP3 CNN3 ACTG1 SELE MAST4 NPDC1 BMPR2 EPHX1 SPOCK2 SLC16A10 SPHK1 RAB31 JUNB LCN2 TXNIP IGFBP4 GNAS GZMK JAG1 CADM1 RAMP3 NOTCH4 TRAT1 UQCR10 ADAMTS4 MAL2 TM4SF1 C19orf33 COL4A1 REEP5 PODXL MEF2C GARRE1 SLCO2A1 UQCRC1 NEXN MMP9 ATP5IF1 PPA1 RBPMS HSBP1 KCTD12 IGSF6 PDIA4 CAVIN1 MGST2 IL2RG SDC2 SEL1L3 NUCB2 SOCS2 LGALS4 CTSW CXCL8 TIMP2 CD3D AKR1A1 TMED10 RNASE1 CD69 RCN3 ANKRD36C FBLN1 FTL MCAM THBS4 UQCRH CTHRC1 CALHM6 PTN FSCN1 PLPP5 CREG1 MFGE8 PDIA6 CITED2 RNF19B SPAG4 MPC2 KANK3 CD19 LAMB3 TMEM88 HCFC1R1 COX6C S100A8 NDUFB10 DLC1 PLEK GNG7 FGL2 FBLN2 HSPB1 ALG5 NENF EFEMP2 SPIB COL14A1 TPD52 HM13 EFNB2 MGP RAC1 H2BC12 IL3RA CRTAP GNG2 ERG KLF2 PCBD1 RGS10 CEBPB PLAUR RAB30 STXBP2 EGR1 CYP1B1 ELF3 BHLHE40 VDAC1 TNFAIP6 ATP5F1D FXYD3 PLVAP KRT19 ACTN4 CYB5R3 CCNL1 RGS1 PSAP LAPTM5 CXCL2 ACP5 PTTG1IP STC1 HLA-A RPN2 S100P ATF4 COXFA4L3 MYL9 CD55 PRELP VPREB3 RORA SPARC VWF NKG7 TNFRSF10D UBE2J1 ZFP36L1 CD2 LIMS2 HMGA1 CD7 CD14 THBD COL5A2 EPCAM MRPL12 ARSA CYC1 ZFP36 UACA NFKB1 SOX17 HSPG2 AKR7A3 CCN2 TFF1 CRYAB APOE COL6A1 TNFRSF4 HSPB6 DNAJB9 CIBAR2 C2CD4B TPM4 RGS16 ACTA2 CRELD2 EMP1 ATP5F1B ALDOA PDK4 C1QA PTPRC ACVRL1 COXFA4L2 SOX18 MIDN SPATS2L LGALS3 RUBCNL LUZP1 SERPINB1 LIPA CLEC7A RAB13 HSPE1 AEBP1 DLL4 GSTO1 CXCL3 TMEM54 FLT1 IGF2 CAPN8 ELOB ATP5MC3 NUCB1 SMIM24 EMP2 THY1 PCDH17 UQCRQ ANXA2 ENG COL1A2 CREM DERL1 MYCT1 LY96 GAS6 NECTIN2 TOR3A CNOT6L MYDGF GPX2 RARRES2 IRF8 PRSS3 SPINK1 AKR1C3 HYAL2 TSPAN1 NR2F2 MALL CTSD DUSP6 SPINK2 APOLD1 SPCS1 SLC44A4 TFPI FAM3B NINJ1 DNAJB1 SLPI FGF7 SERPINF1 CFD ACKR1 GJA4 CHID1 EID1 CAVIN3 G0S2 CLEC4A ARL4C HES1 LAG3 VIM GZMB NFKBIA ALDH2 TXNDC15 CD320 SIL1 LMO7 TGFBR2 RASA4 CTNNB1 KRTCAP2 TGFB1I1 HNMT SPTBN1 LRRC32 CAPG ADAMTS1 GZMA ANXA5 FCN1 ANPEP NCOA7 LAMP2 IL6ST DKK3 KRT18 TMEM141 CD81 DEPP1 CALCRL ARRDC3 CUTA AGR3 STAT4 TM4SF18 TUBA4A SEC61G TCF4 ICAM2 MYLK PLS3 DERL3 CCL11 CD83 EMILIN1 CCN1 H2AJ ATP5MF POLR1F CCL2 IL2RB GJA1 KRTCAP3 AGT COX5B IFNAR2 SOD2 ETS2 H1-2 GPX1 NFIC APP ISG20 WARS1 SRPX TIMM13 FN1 TCF21 CXCL5 OCIAD2 LAT UTRN CFH RGS5 GADD45A TMEM258 UPP1 MDH2 GPRC5A NDRG1 ATP13A3 HLA-DPB1 ALOX5AP YBX3 PHPT1 S100A6 CAV1 MUC1 ECM1 EFEMP1 COL6A3 PRDM1 CNN1 IL1B TMEM59 HLA-DMB BST2 JCHAIN ITM2C TCIM GZMM REG1A FCER1G IGFBP3 PHACTR1 CISD1 CSTB ADGRL4 NFIA HLA-DQA2 F3 ATP5MJ CLDN3 TNFRSF12A NDUFC1 AKR1B10 SDS AURKAIP1 CLEC11A SLC25A25 NR4A1 FOS INSR C5AR1 MFAP4 CCL14 NRP1 HEY1 MZB1 PRDX2 CTSC CTNNA1 PRDX1 BID GLUL GPNMB EPB41L2 CSTA PRAP1 LAP3 TMC5 EPAS1 GRN FYB1 SLC25A5 CD68 PDLIM1 RGCC ANXA10 GPX4 SARAF SOD3 IGFBP6 SLC40A1 VMO1 MCTP1 VAMP5 BAG3 FLNA ETFB COL18A1 PLA2G7 IER3 ID1 MISP TMED9 CTSZ BEX3 RDX SAT1 SPINT2 TMEM208 CD34 SEL1L MT1X IL1RN SPP1 RND1 KLF13 RCN1 ARPC3 FSTL1 SH2D2A PHGR1 PTMS GRINA MGST3 C1orf54 NOTCH3 GNG11 ID4 THBS1 MT2A PLAC8 SERPINB9 CCDC80 FABP1 ADAM28 SLC7A7 NAMPT PSCA LDB2 TNFRSF17 PLAC9 COA3 HLA-DQA1 CYYR1 IFITM1 PDLIM7 FKBP9 KDELR2 TMEM14C FTH1 SQSTM1 ELK3 CD8B COL6A2 FXYD1 CYGB SLA RAMP2 MMRN2 ABL2 CD38 MUC5AC FCER2 C12orf75 HBEGF GNAQ FXYD6 EHD2 LIPF IGFBP7 CSRP2 AQP1 GPX3 HLA-DPA1 SPI1 NFKBID SLC7A5 IL1A CX3CL1 RTL8C TIMP1 TXN ATP5PF SEC61B NBL1 LTBP4 IL7R TPM2 S100A4 PKIG NME1 BANK1 NES MDK CRIM1 NOP10 GIMAP6 PKM CD163 SSR3 SLC11A1 COL1A1 TCEAL9 APOD ECSCR EDF1 SERPINH1 CD96 PRDX5 ATP5PD GAPDH CYSTM1 OLR1 CDKN1A DUSP5 S100A9 LGALS3BP SYTL3 C1QB SOX7 SELENOW EML4 PTGDS TSHZ2 C1R TIGIT GSTM3 ADIRF HCST RETN ANXA4 TENT5C IFITM2 S100A16 ATOX1 DSE REG4 CLEC4E SDF2L1 CST3 SPCS3 HLA-DRB1 LAMB2 PGC RBP7 IFIT1 ISG15 CD300E HCK PLAAT4 TREM1 ADCY4 HSPA5 DNAJA1 SVIL CTSE RAB25 RND3 SERTAD1 IGLL5 FHL2 TMEM98 DAD1 SLC43A2 SOCS3 HIF1A GSN CASP1 DUSP2 STOM TCEAL4 ASAH1 KDR GSTP1 JPT1 DPT CCDC85B APLNR PDGFRB IFI6 CXCL12 LEPROTL1 FBLN5 KRT7 PPIF CPQ SLC39A4 RAI14 CD151 CD9 HTRA1 FILIP1L BCL2A1 ATP6V0B CD93 SCPEP1 IFI44L NDUFS7 CRIP2 PALMD PIGR ACTN1 WFDC2 NNMT CLDN7 PLTP RNASE6 CRISPLD2 CLDN5 MS4A6A GNLY CSRP1 FLOT1 C3 FRZB PTGER4 MS4A7 LAMA4 MGST1 TXNDC17 DIPK2B FPR1 EMP3 NDRG2 CAVIN2 SFRP2 CCL5 CTSS MAGI1 HHEX COX7A1 RBP1 IFIT3 ZBP1 GFUS IFIT2 CXCL17 CD79A PPFIBP1 ADAMDEC1 CXCR3 CYB5A LUM CD8A LYZ FABP5 MYC AP2S1 OLFML2B TMEM176A GNG5 CTSH ATP1A1 AMN JAM2 ASPN CKB BCAM FAM167B FKBP2 GZMH BNIP3L IL32 BLOC1S1 ICOS PCOLCE CD3E NRN1 SPCS2 LDHA PRF1 NHERF2 ITM2B CISD3 AQP9 LRP1 ACTG2 GPC3 SSR4 CALD1 IFITM3 RRBP1 CD63 XCL2 MYH11 SULT1C2 HSPA1A ESAM HLA-DRA MXRA8 SDCBP ADH1B KRT8 OGN AKAP12 LGALS2 TMEM147 CLDN4 IFI16 CCL3L3 SLIRP ZG16B ATP1B3 FOSB TAX1BP3 LST1 FAM177A1 PMP22 PLAT TMEM205 NDUFB3 TGFBI KLF10 SWAP70 CFI LMAN1 CCL19 CDH5 AGR2 MANF CD86 FCGR3A HSP90B1 MMP14 TNXB DNAAF1 HLA-DRB5 XAF1 SMOC2 GK SNCG C1S NDN ITGB1 PNP GEM TIE1 CLDN18 IFNG CCRL2 JUN IL6 PDGFRA FHL1 C7 COPE FABP4 TMSB10 MS4A1 PLIN2 INSIG1 SERINC2 CXCL14 NUPR1 MSN PTPRB ATP5MC1 BASP1 TNFSF10 GADD45B PPDPF TIMP3 PHLDA2 MAP1B AXL LHFPL6 TNFRSF18 EREG LGALS1 LAPTM4A ATP5ME ARHGAP29 ERGIC3 OLFM4 ICAM1 ARL14 MX1 LEPROT HLA-DMA XBP1 SERPINA1 ATP1B1 SRPRB STOML2 DUSP23 ID3 CARD16 S100A12 FCRL5 CHPF MMP19 LY9 INHBA LILRB4 KTN1 SYNPO CYBB PIK3R1 PILRA CEBPD FKBP11 PPP1R14A GUCY1A1 NUCKS1 TINAGL1 A2M TNFSF15 APOC1 LMAN2 MAFF CTSL PEBP1 ARPC5 EFNA1 CHCHD10 TSPAN7 CXCL1 FAM43A PLK2 MARCKS SEC11C MT1G GASK1B VAMP8 PPIB JSRP1 CLIC2 NFIB GIMAP7 TYROBP SRP14 STARD10 HLA-DQB1 BGN LIMS1 CYBA CXCL16 ADGRF5 TPM1 GGT5 SGCE SLAMF7 TXNDC11 COL15A1 CD79B ECE1 SERPING1 PDLIM3 ACTB ARL2 WWTR1 NDUFB7 SOX4 TMBIM6 NDUFS6 PDZK1IP1 CLU PRSS23 FNDC3B CD247 CCL21 CPVL ROBO4 SMIM14 TYMP TFF3 EDN1 EMCN

Column: 41598_2025_99133_MOESM1_ESM.xlsx-20_SCERGs-SCERGs
Genes (20): GAS6 SPHK1 LAMP2 AXL HLA-A MFGE8 ARPC5 ZBP1 S100A9 THBS4 ARPC3 CX3CL1 ICAM1 LRP1 S100A4 IL1A ITGB1 THBS1 IL1B CD14

Column: 41598_2025_99133_MOESM1_ESM.xlsx-Markers_in_high-efferocytosis-Markers_in_high-efferocytosis
Genes (1390): GGA2 MT-CO1 PIP4P1 SRSF6 HECTD1 GRB2 DPH3 AHI1 EPAS1 ERP44 SOCS1 YPEL5 CORO1B TLE5 RIT1 AKR1B1 ACTR3 RASSF5 ATP6V0B EVI2B SHKBP1 NFKBIA SYS1 RSL24D1 PRF1 FAM133B MRPL33 RAC2 TMEM107 WARS1 HLA-DQA1 NDUFS7 ZFP36 DYNLT1 MAFF DRAP1 VPREB3 MAP2K1 TMBIM6 CD99 RASGEF1B PPIA GPCPD1 POLR1F SFT2D1 TMEM147 RPLP2 RPN2 C16orf54 SNRPD2 HSPE1 NDUFA11 MYLIP IFNGR1 TRAPPC2L IL27RA OSTF1 LCK ARF3 SAT1 CTSD RPS10 CSRNP1 FYB1 C1orf122 RPL6 AIF1 LSM5 RPL23A DUSP6 MKNK2 LCP2 COXFA4 SCAF11 C14orf119 PPT1 ITGB2 PSMB3 RPL21 DNAJC2 AMD1 MS4A1 SNX9 EREG MAF ITGB1BP1 IFI35 AHR GADD45B PSENEN PSMA4 SRRM1 SS18L2 CMTM3 ANXA6 RNF149 UBE2K PARK7 ATP5MJ IDH3G SHISA5 POLR2E CD74 RABAC1 RALA PER1 TGFB1 SURF4 NDUFB4 HCLS1 SEC61G ILF2 PHF1 EZR STMN1 SRSF5 PTMA S100A9 COPE DDX18 PLSCR1 HNRNPUL1 DDX3X LPXN GNG2 RPL12 CEBPZ BLVRB RPS17 VAMP5 ATP6V0D1 ANXA5 PLK3 RPL7L1 CCR7 ENO1 IGFBP7 CTSB LYZ EPC1 PLEK IER3 MVP TNFRSF18 DYNLL1 IFITM3 RPL26 FUS ARPC2 EHD1 MZB1 TNRC6B PLIN2 FAM177A1 TGFBI NDUFAF3 SELPLG ATP1B3 ARL6IP4 PSMD4 CRIP1 M6PR STX11 SNX2 SMCHD1 CHMP4B ETS2 MYO1F TMEM179B TRAF4 LAMTOR2 RPS27L RPL27 RPL10A HNRNPH1 TSC22D1 TSG101 GPATCH8 ATP5MC3 P2RY10 SELENOH LTB ANKRD44 IL2RB RHEB ANKRD10 GNB2 PSMB10 ZBTB20 RPS29 GPX1 MAPRE2 SSR1 FAM50A PSMB8 TXNIP CDKN1A TYROBP EIF1AY RAC1 RPL10 HEXB SH3GLB1 H2AJ ANP32A TAF7 RAB7A CYSTM1 SRSF3 ELOC NR3C1 RPL15 ATP6V1E1 PIK3R1 GPR137B PTMS SLC25A6 CLIC1 CHIC2 BCAP31 GLIPR2 FIBP PIK3IP1 THAP2 GRN RPL3 NKG7 FNBP1 IRF8 NFKB1 PRCP FCGR2A UQCRQ PPA1 KLF2 SOD1 GSN TALDO1 ARHGAP9 ARF5 FTL AP1S2 THUMPD1 SAFB2 HADHB PRELID1 CYRIA KLF4 DDX5 PPP1R15B CTSH EIF3H SLC25A5 ARFGAP3 DNPH1 CSNK2B RAB2A MTCH1 BRD2 CD83 OCIAD2 FAM107B KAT6A UBL5 SBDS PTGS2 PNISR VMA22 SOD2 PPP1R18 PSMB9 CD53 CHMP5 PPP1CB CAPZB CAPN2 SPI1 CCT2 CBX3 ATP6V1F XRCC6 CHRAC1 ATP5F1D COXFA4L3 NUMB MRPL34 CFD FCER1G RPS18 SCP2 SRSF11 NFKBID BBX RACK1 NDUFB3 PFN1 SLC39A8 MGAT1 EGR1 RPL31 CD19 GPBP1 CAPG JOSD2 BNIP3L PTTG1IP HIF1A SQOR RTN4 LDLRAD4 CLEC4E ZYX COX6B1 PRKCB ZC3H15 NOP10 GABARAPL2 ABI3 EIF4H RNF130 SMIM14 SERPINA1 TUBB4B RPL13A PSME2 RPS21 CAPNS1 CCL3 EIF4EBP1 RAB10 ARHGAP15 LMAN2 ELP5 YBX3 UPF2 IDI1 SAMHD1 IGLL5 RPLP0 NIBAN1 DECR1 CTSA SERPINB1 BRK1 EIF4A2 UBE2E1 LIPA NUCLEOLIN GTF3C6 SEC62 PSMA3 BPTF H3-3A ARPC3 ARRDC2 SERF2 STK17A SRGN ARID5A ORMDL2 RASSF1 PRRC2C CNBP COPS9 MED30 NINJ1 MORF4L2 TUBA1A TMEM123 MIEN1 SMAP2 EIF2A SGK1 ELF1 SH3BP5 DBNL RNF181 PRDM2 PIN1 CXCL3 MICOS10 EFHD2 MRPL52 NDUFB5 ALG13 VAMP2 DCTN3 OAZ1 DDX39A COX5A SSBP1 RPL19 HAX1 RPL36 UFD1 NGDN IFITM2 VIM CYCS RPL35 ATP6V0E1 ATP6V1G1 ANPEP PHLDA2 GLIPR1 CCRL2 RPS28 EIF3L GSTO1 SLBP BST2 TCF4 MEF2C FAS BASP1 FBL POLR2G ATP5PB MTF2 LEPROT COMT ECHS1 TMEM59 RNF138 MYCBP2 UBE2L3 ATP5MK ARPC1B TMEM50A GRAMD1A GCC2 DSTN CCL4 CTSL PTRHD1 JAML TMEM248 LGALS3 EID1 PLD3 SKIL HSPH1 RSRC2 RPS15A DDX6 CHPT1 OAZ2 DEK RPL7A NDUFAB1 FCMR DPP7 LGALS1 C5AR1 DGUOK PDIA6 IFT25 EML4 CNPPD1 HMGN3 HES4 COX8A CD86 PRPS1 OPTN NICOL1 MCEMP1 CD81 TCIRG1 IMPDH2 GNLY SRRM2 CXCL1 RPS3A RBX1 NDRG1 FOSB TMSB10 MAPK1IP1L USP36 MAF1 GOLGB1 SPP1 SON ERCC1 RTF1 PHLDA1 PERP SDF4 DHRS7 ZNF791 UBE2J1 RHOC NDUFB1 OASL DDX21 ALOX5AP PSMB6 HMGB1 PDIA3 SPPL2A CAPZA2 SNX5 SELENOW GK CYTIP ARHGEF1 SARAF TFDP1 UQCRC2 ATP6V1B2 LAMTOR4 TRABD PSMC1 ANAPC11 CFL1 PSMA7 CCT3 CD4 LIMS1 TMEM219 RASGRP2 YWHAH ACADVL NFE2L2 EIF5B CACYBP NDUFA1 CALM2 OS9 SF3B1 RNPS1 PCBP2 TNFSF13B ACTG1 VMA21 MYADM HNRNPAB CCNI LCP1 MXD1 GUK1 TMEM256 ATP5PF STX5 BZW1 SLC38A1 TNFRSF1A AHNAK BAX RSBN1 VPS28 EIF3E CISD2 CLTA MYL12A IK TXN S100A6 HSPA1A GNG7 WTAP MGST3 FCGRT ETHE1 SEC61B BCAS2 GNL3 JMJD1C PPP1R15A COX7C CARD16 NR1H2 SC5D SDC2 PTPRCAP TMEM258 CD48 AKAP13 BATF ARL2BP SH3BGRL FLNA REL MYO1G NR4A2 IFI27 GYG1 KYNU PSMB2 GNA13 CCNL2 KRT10 SSH2 C12orf75 TOMM7 NACA PCM1 BCL2A1 RPS19 WBP2 STX4 CDC42SE2 SEC13 FKBP8 INSIG1 NDUFB11 RPS7 TLN1 ETFB CWC25 SMS MRPL23 MIF RPS27 CD3E ACTN4 PICALM CCNG1 HOPX IER2 RPL8 GMFG BANF1 TNFAIP8 ACAP1 B4GALT1 IFI27L2 CD79A HNRNPA1 GNG5 DCTN2 TIMM8B ATRX CHMP2A CYB5A TNIP1 RPL22L1 COX5B S100A8 UBE2R2 TKT RPS9 DUSP4 NOP58 RPS6 ALDOA RPLP1 ADAM28 FNBP4 CD79B CYBB HSPA8 GZMA RBM6 KLRB1 LAMP2 EMC7 HERPUD2 CAND1 PIM3 TWF2 TTC3 PWP1 RPL35A TNFRSF25 ADPGK RPL37A TINF2 JUNB EEF1A1 MBP TAGAP SH2D2A RHOB TUBA4A SEC11A SSR4 TSPO DSE ATP5MG CAP1 TMEM160 ANKRD37 ZFAND5 RPL36A LEPROTL1 CNIH4 CSNK1D TPM4 CD58 ATP5F1E TRA2B CLEC7A IL1B MACROH2A1 PFKFB3 C1orf162 SELL BANK1 ARLN ADAM8 ERO1A IQGAP1 LRRFIP1 RPS2 MYC GPR183 ELOB HSBP1 ILK TPM3 CD9 RBM38 DDX27 NDUFA12 LAMTOR1 ITGAE CIAO2A YTHDF2 CNOT6L ADAM19 WDR1 PRDX5 RAB13 B4GALT5 IDS GNAI2 NASP ATP6AP2 YWHAZ G0S2 PSAP LIMD2 SOCS3 YWHAE ASAH1 CCDC12 FOS TMED5 UBE2L6 GPSM3 IFT20 TAGLN2 NOP53 CST3 CD69 CKLF DNAJC9 EIF4E2 RPL30 GBP2 RPS27A POMP TAP1 IFI6 CXCL8 BCLAF1 FABP5 LAT FNDC3B TRA2A MRPL28 PTPRE KRAS CPVL KDM2A SPG21 LITAF PSPC1 FURIN B2M CTSW ATP13A3 EPSTI1 AKR1A1 FAAP20 PLGRKT PTPN1 KDELR2 RNF125 CD63 CHMP1B ZFP36L2 PIM2 PHF20 RPS25 GPX4 RNF13 RHOG RPL7 MOB1A SLC6A6 PITHD1 UCP2 S100A11 BSG MSN LSP1 HSP90B1 CD7 CTNNA1 N4BP2L2 PDE4D RPS14 SDCBP DAD1 SLC16A3 HNRNPA0 RAB9A UBAC2 TNFAIP3 HLA-DPA1 MS4A7 HIGD1A IFT57 WDR83OS CHD2 SFPQ C9orf78 TPP1 EIF3G PRR13 PPIG APP MRFAP1 LY6E SPAG9 RBMX CD44 CDC42 DUSP1 SRSF10 CALM3 CYRIB ICAM1 JUN RAB31 SMARCB1 ITM2B ARGLU1 CHST12 PDCD5 PPP1CA CASP4 CFLAR ISG15 ARL4C EIF3F USP11 COX6C NFKBIZ TMEM14B DBI CANX IL32 RNMT COX7B LBH PSMB1 ANKRD11 ISCA1 PDCL3 PDE4DIP SELENOK MYH9 ITSN2 COX7A2L RPL4 COPS6 GZMK KRR1 TANK SLC25A26 ACP5 GLUL SF3B2 PMAIP1 NPC2 EEF1B2 GZMH LGALS9 EIF1 RPL18A GSTK1 HOXB2 GSTP1 HIGD2A UBE2S ATP6V1D EIF1AX TMEM134 ABL2 CXCR4 RNF168 NUCB1 HTATIP2 IFI30 UXT SLC2A3 TMUB1 NDFIP1 RPS4X COTL1 CASP1 LGMN PAF1 ARFGAP2 MYL6 PGK1 GLRX IL10RB PPP4C EIF4B PGAM1 METRNL CD55 SPCS3 NDUFC2 PDCD4 ARID4B PNN CIRBP AQP9 GNAI3 HSP90AB1 TREM1 NUTF2 AKAP9 PDE4A JCHAIN USE1 PRPF38B OAT HEXA RPL5 ROMO1 MAP2K3 CXCL16 RPL23 CEBPD HSPB1 RHBDD2 VEGFA TMEM205 PPM1K CMPK1 SIAH2 P2RY8 RER1 ATOX1 PHPT1 PTP4A2 CD3G ATP6AP1 NOP56 CD59 UBE2D1 FCGR3A CCL2 CSNK1A1 RPL13 PAXX STK24 ARHGAP45 FOXP1 PAPOLA UQCR10 SLC25A39 CSDE1 SAMSN1 VAMP3 SPN ISG20 ARL8B STING1 BIRC3 NDUFB10 TUBB ZMYM2 ZC3HAV1 FTH1 SPHK1 WSB1 UQCRC1 BHLHE40 ITGB1 SLC11A1 RPS13 FOSL2 ID3 MAGOH SUMO3 PYURF TMEM70 RPSA MALT1 SUB1 UBB RBM23 SDF2L1 GNA15 DHX36 RSL1D1 RGS10 NXF1 KMT2E CMIP LAMP1 MTHFD2 TMEM167A SRSF7 PNPLA2 BTG3 NSMCE3 DDX24 GLRX3 SNX3 TENT5C RPL32 NDUFA2 MS4A6A GNB1 TMEM14C DGCR6L LSM7 CYBA HLA-DQB1 RAB5C CHD1 HLA-DRB5 PPP1R10 SERPINB9 PSMC5 CHCHD2 PRDX1 UBC RPS20 TUT4 RPL37 MPC1 RPL29 DDRGK1 POLR2L RANBP2 ARL6IP5 DUSP2 TMEM243 TPI1 PKM APOE NGLY1 ATP5PD COPZ1 SNU13 HNRNPH2 NKTR FAU ID2 PPIF LPCAT1 CXCL2 TIPRL MED19 PNP MT-ND2 HSPD1 ATG3 REXO2 DNAAF2 NAA38 ARMCX3 VCAN RSU1 CTSS RAP1A SDHC TRMT10C ATP5ME ORAI2 KLF6 NSD3 SRP14 AKIRIN2 CDK11A ATP5MF RALGAPA1 HCST MMP19 S100A4 UGP2 TFRC TMEM176B RELB TIMP1 MAP3K8 FKBP1A SNF8 GET3 ZNF394 RBMS1 VKORC1 STOM CD93 PDLIM1 HERPUD1 CTNNBL1 HNRNPDL TBCB JARID2 RHOA RPS23 KLF3 CCDC107 CCNL1 CD151 PGLS RBM25 CHCHD5 CCPG1 RPS12 ACTB RBPJ MYDGF RAB21 MRPL51 GTF3A RNF145 STK17B CRELD2 HLA-A TMSB4X ARF6 ABRACL PLAUR RHOH HNRNPK PSMA1 SMDT1 NDUFB2 TNFRSF1B PSME1 NAPA NDUFS8 HLA-DQA2 PPP1CC CD14 BLOC1S1 CNIH1 TCF7 FERMT3 TNFRSF4 PPP2R5C SKAP1 DUSP23 CARD19 PSMA5 QKI BRI3 ZCRB1 CXCR6 MATR3 CD37 CCL20 LASP1 STMP1 MPHOSPH8 RPL27A DNAJC15 NR4A1 SRSF2 RPS3 BTG1 RPL9 SPCS2 LAG3 CEBPB TBCA SYPL1 SVIP SYNGR2 SLC25A37 P4HB CSTB OSTC NDUFS6 IDH2 ZNHIT1 DCXR AP2S1 RPL11 VMP1 ZEB2 PDE7A VPS37B GZMB NOLC1 MMP24OS ARID5B APLP2 PMP22 MDH2 PTP4A1 MT2A NPM1 TAF1D CLK1 RPS5 HIKESHI LPIN1 CD2 H2AX GRINA ATRAID NAP1L1 COMMD7 BTG2 IL2RG TOMM20 COMMD1 CHLSN HM13 G3BP1 SH3BGRL3 NEU1 BCL7B NDUFB9 PEA15 STARD3NL DYNC1I2 EIF3D RPL41 RPL14 RPL34 REEP5 COX7A2 IL7R FLOT1 GALM RPS15 FIS1 NSMCE1 ATP5MC2 ANKRD12 ARL4A RPA3 STXBP2 SLC43A2 NCOA4 HINT2 RPL22 LAPTM5 UPP1 PRDX3 OCIAD1 STAT1 RPL39 GTF2H5 TSC22D3 RBM4 RAB8B BBLN BTF3 RPL18 CD68 LY9 C1QA CDC42EP3 NXT1 TUBA1B C11orf58 MIDEAS UBE2E3 VSIR HLA-DMA ARRB2 MAPKAPK2 COX17 SERP1 GSDMD NFATC1 STK4 NAMPT COMMD6 IFRD1 CCDC167 RARA TRAPPC1 MRPS7 DNTTIP2 RAP1B RPS8 NDUFB7 RPL28 VPS29 CIAO2B NUDT4 ATP5F1C LST1 BDP1 GAPDH SLC7A5 POLE4 MYL12B SRA1 OGA IFNGR2 MED10 CCL3L3 RPL24 ARPC4 ZNF267 EMP1 ANXA2 CD247 PLAAT4 RAB1A PYCARD VAMP8 RPS16 TSPYL1 PDIA4 CYB5R3 BORCS5 ATP5MC1 FYTTD1 PPP4R3B NIPA2 S100A12 ZNF706 HPRT1 CD3D IL1RN EEF2 TMEM230 RBM39 HAT1 ODC1 MT1X IER5 ATP2B1 IFI16 RPS11 MDM4 MT-CYB WBP11 METTL9 CREG1 CTSC RPL38 MTCH2 SIK1 ACOT9 H4C3 GOLGA7 LAP3 ZNF331 CSTA WDR74 BID PABPC1 EEF1D TYMP ARPC5 GPR108 NEDD8 TBCC CTSZ RORA HLA-C CDC50A ANKRD28 TSPYL2 CCDC59 ELL2 ACTR2 RPL17 MARCKS CTNNB1 THBS1 LY96 SNX6 S100A10 PPIB THRAP3 SF1 CCND3 DYNLRB1 YTHDC1 OFD1

Column: 41598_2025_99133_MOESM1_ESM.xlsx-133_SCERDEGs-133_SCERDEGs
Genes (132): FLNA CSTB AP1S2 FOS IFI30 NDUFS7 OAT GNG7 PERP MIEN1 FCGR2A EGR1 KLF4 HSPH1 DHRS7 FCGR3A CSTA HADHB TSPYL2 GNA15 ADAM8 CCT2 HSPD1 CSRNP1 RPL36A STMN1 SLC11A1 SH3BGRL MT1X CD79A LY9 PDCD4 TNFRSF25 SGK1 ARLN MKNK2 IL1RN EPSTI1 MXD1 HOPX ZNF331 CCL3 CCL20 DSTN C16orf54 DDX21 RHOB MYL6 VCAN ALDOA CYB5A TUBA1A FTH1 AHNAK CFD GLRX PMP22 FOSB S100A8 KLRB1 IFI6 CCDC107 CCL2 MPC1 ANKRD37 PPM1K RASGRP2 JUN UBE2S TFRC PER1 EIF1AY KLF2 LPCAT1 SOCS3 CD48 MTHFD2 RAP1A NR4A1 C12orf75 GLUL AQP9 GADD45B CCL3L3 VPREB3 MAF MGST3 MZB1 NICOL1 DUSP1 SMDT1 CYSTM1 ID3 TSC22D3 TIMP1 BLVRB LY6E CDKN1A PRKCB MAFF CXCL1 EMP1 HSPB1 CEBPD ANPEP RORA BTG2 CKLF JUNB CD79B GLIPR2 FNBP1 MT2A FABP5 STAT1 ELL2 SSR4 S100A9 VAMP2 PIM2 CD19 IGLL5 TREM1 GSN TXNIP SPP1 CXCL3 APOE ATP13A3 ZFP36 S100A12 RPL22L1
